Gene lists read by software from the paper's tables and supplementary files (Rummagene). Names were converted to human gene symbols, whatever the organism studied; row order is not kept.

Genes (12): GINS1 MAPRE2 SF3B1 GINS3 WDR18 SF3A3 KPNA4 CDC5L DCTN2 POLK ORC6 ASF1B
Column: 41598_2024_57299_MOESM1_ESM.pdf-8-PCNA

Paper: PMC10948783
